Paper: PMC9356589
Gene lists read by software from the paper's tables and supplementary files (Rummagene). Names were converted to human gene symbols, whatever the organism studied; row order is not kept.

Column: dddt-16-2479.nxml--Gene_Symbol
Caption: were screened for further exploration as the main targets of SMI in treating AP (**Table 3**)  Hub Genes and Topological PropertyIL6STAT3VEGFATNFMMP9PTGS2MMP2ICAM1MMP3JAK2PTPRCMMP1ERBB2SERPINE1HMOX1
Genes (15): HMOX1, ICAM1, ERBB2, IL6, STAT3, MMP1, PTGS2, SERPINE1, PTPRC, MMP2, MMP3, JAK2, MMP9, VEGFA, TNF
